Paper: PMC13752329
Source: Rummagene, which extracts columns of genes from supplementary tables. Genes are given as human symbols even where the study used another organism, and not in the table's order.

Column: 41467_2026_78318_MOESM1_ESM.pdf-18-Unnamed_0
Genes (9): C9 SUPT20H C2 C12orf57 PLAC8 C5 C6 C3 C4A
